Source: Rummagene, which extracts columns of genes from supplementary tables. Genes are given as human symbols even where the study used another organism, and not in the table's order.

Genes (210): AADAT, ABCC4, ACADL, ACER2, ACTR3B, ADGRA2, AEBP2, ALG10, ALKAL1, ANKEF1, ARB2A, ARHGAP24, ARHGAP42, ATP11B, ATP8B1, ATRNL1, BANK1, BCHE, BCKDHB, BCL11B, BCL2L14, BMP6, C11orf97, C3orf85, C6, CA13, CCDC179, CCDC74A, CD28, CD36, CDCA7L, CDH12, CFHR3, CGGBP1, CITED2, COBL, COMMD6, CTNNA2, CTNNB1, CUBN, CYFIP2, DCAF12L1, DCC, DHFR2, DKK2, DMAC1, DNAH11, DNAH5, DNAH6, DYSF, EDN1, EFNA5, EGFR, EPHA3, F13A1, FAM47E-STBD1, FCRL5, FRMD3, FRMD7, FUT9, GABRR3, GCFC2, GJE1, GOT2, GPAT3, GPHB5, GPR15, GPR37, GRB10, GSTK1, GYG1, HACE1, HECTD1, HIBCH, HS2ST1, HS3ST5, ICE1, IDNK, IFNA5, IGFBP3, INO80D, INSIG2, IQCJ, IYD, KCNC1, KCNIP4, KCNJ3, KCNV1, KITLG, KLHL2, KYNU, L3MBTL3, LAMB3, LANCL3, LHX8, LHX9, LRFN5, LRP12, LRRC3B, LRRC58, LRRFIP2, LUM, LY96, LYPD1, MB21D2, MBTPS2, MC2R, MCC, MGST3, MLIP, MOB3B, MPI, MRPL22, MT1HL1, MTAP, MTHFD2L, MTTP, NCKAP1, NEDD9, NEURL3, NEUROD1, NKAIN2, NRG1, NRN1, NRP2, NRXN1, NUP35, NXPH1, OR10J1, OR8D2, OTUD4, P2RY1, PACRG, PARD3B, PCSK5, PDE5A, PDZD8, PDZK1IP1, PERP, PKD2, PKIA, PLCH1, PLSCR4, PON1, PRCP, PRR16, PRSS55, PTH2R, QTMAN, RAP1GDS1, RASEF, RASGEF1B, RASSF9, RBM26, RGPD5, RGPD6, RIOK1, RNF144A, RNF148, ROBO1, ROBO2, RRAS2, RUSF1, SCAMP2, SEMA6D, SFRP4, SLC10A5, SLC19A3, SLC25A36, SMIM30, SMYD2, SNX16, SPAG16, SPANXN4, SSPN, STAMBPL1, STAT4, STXBP6, SUCLG1, SUN1, SV2B, SYPL1, SYS1, TACC2, TAFA4, TAPT1, TCF7L1, TCIM, TFG, TIAM1, TIPARP, TLCD4, TLE1, TLE4, TMEM106B, TMEM165, TNFRSF11A, TNFSF13B, TNFSF18, TNN, TRABD2A, TRPA1, TRPS1, ULK3, VPREB1, VRK2, VSNL1, WDFY1, ZNF644, ZNF724
Column: thnov10p10957s2.xlsx-Table_S5A-Unnamed_3
Caption: Supplementary table S5, S6  Click here for additional data file

Genes (131): ABAT, ABCC6, ACOT11, ACOXL, ADGRV1, ADRB2, AGPS, ALDOC, ALLC, AMDHD1, APP, ARL2BP, ARSI, B3GALT1, BCAT1, BEAN1, BRI3, CCDC69, CDH11, CHD9, CIB1, CMIP, CNN3, CNOT4, CS, DUSP1, DYNLRB2, EHD3, EIF2AK1, EIF3K, ELAPOR2, ENOPH1, ENTPD4, FANCA, FANCL, FBH1, FBXO33, FOXN3, GALNT10, GALNT5, GCSH, GPC1, GRAP, HECTD4, HES1, HJURP, HNRNPH3, HNRNPLL, HSPA14, HSPA9, IL1R1, IL36R, INCA1, INSYN2B, ITGB1, KCNJ10, KCNK13, KCNN2, KRR1, LGR5, LRRC8D, MAPRE2, MAZ, MGAT4C, MIMS2, MKKS, MMD, MRPL42, NAP1L3, NCOR2, NOBOX, NPR3, NRP2, OPALIN, OR1D5, OR2T2, OR2T35, OSBPL2, OSGIN1, PAIP2B, PAPSS2, PCM1, PCSK6, PELO, PFDN4, PGM2, PHLPP2, PIP4K2A, PLCB1, PLEKHA7, PLEKHG4B, PLIN2, PLSCR5, POLR3E, PSMD7, PTBP2, PTGES3, RHBDD1, SDC1, SERPINA6, SH3BGR, SH3RF2, SIAH1, SLC17A9, SLC19A3, SLC20A1, SLC40A1, SLC6A2, SLC9A8, SMYD3, SPATA31A7, SRPK1, SSR3, STX12, SYNJ2, TCF3, TERF1, TMEM208, TMEM59L, TRIML1, TSNAXIP1, TSPAN2, TSPYL6, TUBB3, WWOX, XPO7, ZBTB38, ZFYVE27, ZMAT2, ZNF594, ZNF652
Column: thnov10p10957s2.xlsx-Table_S5A-Unnamed_8
Caption: Supplementary table S5, S6  Click here for additional data file

Genes (841): A1BG, AADAC, ABCA5, ABCC3, ABRACL, ACAD11, ACOT1, ACOT11, ACSL1, ACSL3, ACSM2A, ACSM2B, ACSM3, ACSS2, ACY1, ACY3, ADAMTS4, ADAMTSL2, ADAP2, ADGRG3, ADORA2A, ADORA2B, AFAP1, AGPAT2, AGR2, AGXT, AKR1B10, AKR1D1, ALDH1A1, ALDH1L1, ALDH3A1, ALDH3B1, ALDH6A1, ALDH8A1, ALDOC, AMPD3, AMT, ANKRD1, ANXA3, AP1M2, APBB1IP, APOA1, APOC3, APOH, AQP11, AREG, ARG2, ARHGAP40, ARHGAP42, ARL8A, ARNT2, ARRB1, ARSD, ARSI, ASAH2, ASIC1, ASPDH, ASPNAT, ASS1, ATAD3C, ATF3, ATG16L2, ATOH8, ATP10A, ATP2B2, ATP8B2, AUNIP, AXL, B3GNT3, B4GALNT4, BAAT, BAIAP2, BATF, BCAM, BCAS4, BDH1, BEX3, BHLHE40, BHMT, BHMT2, BICDL1, BIK, BKGD, BLVRB, BMERB1, BMP6, BPHL, BPIFB1, BPIFB2, BSPRY, C11orf52, C19orf33, C1orf116, C1orf210, C3, C6, C6orf132, C8A, C8B, C9orf152, C9orf72, CA13, CA9, CACNA2D4, CACNB4, CACNG4, CADM1, CALML4, CAP2, CAPN12, CAPS, CARD9, CAT, CBARP, CBLC, CCDC183, CCDC24, CCDC68, CCL20, CCN2, CCNJL, CD24, CD36, CD9, CDA, CDC42BPG, CDH1, CDH2, CDHR5, CDO1, CEACAM19, CERS1, CHADL, CHST15, CHST9, CHSY3, CIDEB, CIDEC, CITED2, CITED4, CKB, CLDN11, CLDN19, CLDN3, CLIC3, CNNM1, COBL, COLGALT2, COMP, CORO1A, COTL1, CPED1, CPVL, CPZ, CRACD, CREB3L3, CRIP1, CRLF1, CRYAB, CRYL1, CRYM, CSF1, CTSE, CTU2, CTXN1, CTXND1, CXCL8, CYP19A1, CYP21A2, CYP24A1, CYP2J2, CYP4F12, CYP4F3, CYP7A1, DDC, DDR1, DEFB1, DENND6B, DEPP1, DEPTOR, DGAT1, DGKA, DIO1, DLK1, DLX2, DMKN, DMTN, DNAJB4, DNAJC12, DNASE1, DOP1A, DPYSL4, DRAM1, DTNA, DUSP5, DUSP6, DUSP8, DYSF, ECI2, EEF1A2, EEPD1, EFCAB12, EFNB1, EHHADH, EID1, EID2B, EIF5A2, ELF3, ELF5, ELFN1, ELK3, ELOVL2, EMILIN1, EMP3, EMX1, ENPEP, ENPP2, ENPP7, ENTPD5, EPCAM, EPHA1, EPHA2, EPHX2, EPO, EPOP, ERBB3, ERICH4, ERN1, ESPN, ETNK2, ETNPPL, F12, FAAH, FABP1, FADS2, FAM110C, FAM156B, FAM171A2, FAM20A, FAM234B, FAM3B, FAM43A, FAXDC2, FBLN5, FBXL16, FBXO6, FBXW8, FCGRT, FERMT2, FGD4, FHIP1A, FHL3, FILIP1L, FLT3LG, FMNL1, FNDC10, FOS, FOXC1, FRRS1, FST, FUT6, FUT8, FXYD1, FXYD3, FYN, FZD7, G6PC1, G6PD, GAL3ST1, GALNT6, GAS6, GAS7, GATA6, GCHFR, GCKR, GCNT2, GDPD3, GGT5, GIPC2, GK, GLIPR1, GLOD5, GNMT, GOLGA6L4, GPR3, GPSM1, GRB10, GRB14, GREM1, GSTA2, GSTA4, GSTT1, GTF2IRD2B, H1-4, H2AC13, H2AC20, H2AC6, H2BC12, H2BC21, H3C10, H4C12, H4C3, HAGHL, HBA1, HDAC7, HDHD3, HEPACAM, HEPN1, HEY1, HK1, HK2, HMGCS1, HOXC9, HOXD1, HRC, HRCT1, HSH2D, HSPA1A, HSPA6, HTR1D, ICAM2, ICAM4, IDNK, IER3, IFI6, IGDCC3, IGF2, IGFBP1, IGFBP2, IGFBP4, IGFBP6, IGSF1, IHH, IL11, IL15RA, IL17RE, IL1RN, IL22RA1, IMMP1L, IMPA2, INHBB, INHBC, INPP1, IRF2BPL, IRF5, IRX3, ISM1, ISM2, ITGA1, ITGA2, ITGB2, ITGB4, ITIH4, ITIH5, JAK3, JAM3, JUP, KANK4, KCNJ10, KCNK13, KCTD14, KCTD17, KDF1, KIAA0040, KIF5A, KITLG, KLC4, KLF10, KLF7, KLHDC8B, KLHL13, KLK6, KNG1, KRT23, KRT37, KRTAP5-1, KYNU, LACTBL1, LAD1, LAIR2, LAMA3, LAMB3, LCN15, LCN2, LDHD, LDLRAD1, LDLRAD4, LEAP2, LHPP, LIMD2, LIPA, LMTK1, LOX, LOXL4, LPCAT2, LPIN2, LRATD2, LRP4, LRRC3, LY6D, LY6E, LYNX1, LYVE1, MAB21L4, MAF, MAGEH1, MAML2, MAOA, MAOB, MAP7D2, MAPK12, MAPK8IP2, MAPRE3, MARCKS, MARVELD3, MASP1, MAT1A, MATN3, MB21D2, MBP, MCTP1, METRN, MFGE8, MFNG, MFSD6, MGST1, MICAL2, MICOS10-NBL1, MISP, MLXIPL, MMP14, MMP3, MMP7, MORN3, MPC1, MPI, MPP7, MPPE1, MRAS, MSLN, MSMO1, MSRB3, MSX1, MT1A, MT1B, MT1E, MT1F, MT1G, MT1M, MT1X, MTCL2, MTHFR, MTTP, MUC13, MUC20, MX1, MYEOV, MYO15B, MYO1A, NAALADL1, NADK2, NAV2, NCF2, NCMAP, NCOA3, NDUFC2-KCTD14, NECTIN3, NEIL1, NEK3, NES, NFAT5, NFATC2, NFE2L3, NGFR, NKX2-5, NLGN2, NME3, NMNAT3, NMRAL1, NMRK1, NOS2, NOS3, NOXA1, NPIPA7, NPIPA8, NRARP, NRP1, NRP2, NT5E, NUAK1, NUDT14, NUDT4B, NUDT8, NUPR1, NYNRIN, ODAM, OIT3, OLFML1, ONECUT2, ORAI2, OSBP2, OSMR, OVOL2, P2RY8, P3H3, PAEP, PAK1, PALM, PALM2AKAP2, PALM3, PAM, PATJ, PCK1, PCSK1N, PCSK5, PCSK9, PCYT1B, PDE4D, PDE9A, PDGFB, PDGFRB, PDIA2, PDLIM4, PDLIM7, PDPR, PDZD7, PDZK1, PECR, PEG10, PEPD, PFKFB4, PGAP3, PGF, PGLYRP2, PHC1, PHLDA2, PIK3AP1, PKLR, PLA2G12B, PLA2G2A, PLEKHG5, PLEKHG6, PLG, PLPPR2, PLXNC1, PLXND1, PNLIPRP2, POFUT4, POLR3G, PORCN, PPL, PPP1R1C, PPP1R3C, PPP2R2C, PRAP1, PRELID3A, PRF1, PRIMA1, PRKAR1A, PROM1, PRR15L, PRR36, PRR7, PRSS8, PRTG, PSD4, PTGFRN, PTGR1, PTK2B, PTMS, PTPRM, PTPRN2, PYCARD, RAB11FIP1, RAB40B, RALGPS1, RAMP1, RASD1, RASSF5, RBBP8NL, RBM24, RBM47, RBMS2, RBP2, RBP5, RBPMS2, RCOR2, REEP6, RELL2, RENBP, RESF1, REX1BD, RFLNB, RGL3, RGN, RGS10, RHBDD1, RHBG, RHOBTB1, RNF166, RNF24, RORC, RPL36A-HNRNPH2, RRAGD, RTL8C, RTN4RL2, RUNX3, S100A1, S100A10, S100A11, S100A14, S100A3, S100A4, SALL2, SAP30, SBK3, SCAMP2, SCGN, SCN1B, SCN9A, SCNN1A, SCNN1D, SCYL3, SDC3, SDCBP2, SDK1, SEC16B, SEL1L3, SELENOH, SEMA6A, SEMA6C, SERF1A, SERF1B, SERPINB1, SERPINC1, SERPINE1, SERPING1, SERPINH1, SETBP1, SFRP4, SFXN3, SH2D3A, SH3BGRL, SH3BGRL2, SH3TC1, SHC1, SHISA4, SIAE, SIPA1, SIRPA, SLC12A2, SLC16A13, SLC16A6, SLC17A2, SLC19A3, SLC1A2, SLC22A7, SLC23A1, SLC25A12, SLC25A45, SLC25A47, SLC27A3, SLC27A5, SLC28A1, SLC2A1, SLC30A3, SLC35G2, SLC37A2, SLC38A4, SLC38A5, SLC39A10, SLC39A5, SLC40A1, SLC41A1, SLC44A2, SLC44A3, SLC45A3, SLC46A1, SLC51A, SLC51B, SLC5A11, SLC5A9, SLC66A3, SLC6A14, SLC7A6, SLC7A9, SLCO2B1, SLCO4C1, SMAD9, SMARCA2, SMIM24, SMIM3, SMPDL3B, SMTNL2, SNORC, SORBS2, SORD, SOWAHB, SOX6, SPARC, SPATA25, SPECC1, SPINK1, SPINT1, SPRY1, SPRY2, SPRY4, SPTLC3, SRARP, SRCIN1, SSC4D, SSTR5, ST3GAL2, ST3GAL5, ST6GALNAC6, STAMBPL1, STARD5, STMN3, STOX1, SULF2, SULT1A3, SULT1A4, SULT1E1, SUSD2, SUSD3, SV2A, SYBU, SYDE1, SYNC, SYNE1, SYNE2, SYNPO, TAGLN, TAMALIN, TBKBP1, TBX10, TBX2, TCEAL9, TCIM, TESK2, TEX19, TF, TFF1, TFF3, TFR2, TGFB1, TGFBR3, TGM2, THBS1, TIAM2, TIE1, TIMP1, TJP3, TKFC, TLDC2, TLE4, TMC4, TMC7, TMEFF1, TMEM117, TMEM132A, TMEM139, TMEM141, TMEM14A, TMEM169, TMEM191B, TMEM252, TMEM37, TMEM59L, TMPRSS2, TNFSF10, TNFSF14, TNNC2, TNS1, TPMT, TRAPPC12, TRIM10, TRIM15, TRIM36, TRO, TRPV1, TRPV4, TSKU, TSPAN1, TSPAN14, TSPAN7, TTC39A, TTC39B, TTPA, TTR, TTYH1, TUB, TUBA1A, TUBB2B, TUBB6, TXNDC16, UBD, UBE2E2, UGT1A3, UGT2A3, UGT2B10, UGT2B11, UGT2B4, UNC13D, UNC5CL, UNC93A, UPK3A, UPP1, UROC1, VAMP5, VAMP8, VAX2, VCAN, VGF, VMAC, VPS37D, VSIG2, VSNL1, VTN, VWA7, WDR35, WDR54, WFIKKN1, WFS1, WIPI1, WNK4, WNT11, WTIP, XPNPEP2, ZDHHC23, ZNF114, ZNF165, ZNF329, ZNF362, ZNF438, ZNF503, ZNF513, ZNF517, ZNF670, ZNF75D, ZNF853
Column: thnov10p10957s2.xlsx-Table_S6A-Table_S6A_Differentially_expressed_genes_DEGs_in_DDX5_KD_versus_WT_cells
Caption: Supplementary table S5, S6  Click here for additional data file

Genes (943): AADAC, ABCA5, ABCA7, ABCC3, ABHD15, ABRACL, ACAD11, ACOT11, ACSL1, ACSL3, ACSM2A, ACSM2B, ACTR3C, ACY1, ACY3, ACYP2, ADAMTS4, ADCY7, ADGRD1, ADGRG1, ADGRG3, ADH4, ADI1, ADORA2B, ADSS1, AFAP1, AFP, AGPAT2, AGR2, AGXT, AKAP19, AKR1B10, AKR1B15, AKR1D1, ALCAM, ALDH1A1, ALDH1L2, ALDH3A1, ALDH3B1, ALDH5A1, ALDH6A1, ALDH8A1, ALDOC, AMDHD1, AMN, AMPD3, AMT, ANGPTL2, ANGPTL4, ANKRD1, ANKRD37, AOC2, AP1M2, APBB1, APBB1IP, APOA1, APOA4, APOBEC3B, APOC3, APOH, APOL1, AQP11, ARG1, ARG2, ARHGAP26, ARHGAP27, ARHGAP40, ARHGAP42, ARHGAP45, ARHGEF28, ARHGEF5, ARID5B, ARL8A, ARNT2, ARRB1, ARSG, ARSI, ART4, ASAH2, ASAH2B, ASIC1, ASMTL, ASPDH, ASPNAT, ASS1, ATAD3C, ATOH8, ATP10A, ATP2B2, ATP8B2, AXL, B3GNT3, B3GNT9, B4GALNT3, BAAT, BATF, BCAM, BCAR3, BCL3, BDH1, BEX3, BHLHE40, BHMT, BHMT2, BICDL1, BMERB1, BMP4, BNIP3L, BOLA2B, BORCS8-MEF2B, BPHL, BPIFB2, BRICD5, BSPRY, C19orf33, C1orf116, C1orf210, C6, C6orf132, C8A, C9orf152, CA9, CACNA2D4, CACNB4, CACNG4, CAPG, CARD9, CAT, CBARP, CBLC, CCDC122, CCDC170, CCL20, CCN1, CCN2, CCNJL, CD24, CD36, CD9, CDA, CDC42BPG, CDH1, CDH2, CDHR2, CDHR5, CDK3, CDO1, CDR2L, CEACAM19, CEBPA, CERS1, CES1, CHADL, CHST15, CHST9, CHSY3, CIDEB, CIDEC, CITED4, CKB, CLDN11, CLDN19, CLDN2, CLDN3, CLIC3, CMTM3, CNKSR1, CNNM1, COBL, COLGALT2, COMP, CORO1A, COTL1, COX20, CP, CPB2, CPEB4, CPED1, CPVL, CPZ, CRACD, CRB3, CREB3L3, CRIP1, CRLF1, CRYAB, CRYL1, CRYM, CSDC2, CSF1, CSF3R, CTDSPL, CTHRC1, CTSE, CTU2, CTXN1, CTXND1, CXCL8, CYP19A1, CYP24A1, CYP27A1, CYP2J2, CYP3A7, CYP4F12, CYP7A1, DBN1, DDC, DEPP1, DEPTOR, DGAT1, DGAT2, DGKK, DIO1, DIXDC1, DLK1, DMKN, DNAJC12, DPH6, DPYSL4, DRAM1, DTX4, DUSP5, DUSP6, DUSP8, DYSF, EEF1A2, EEPD1, EFNA3, EGLN3, EHBP1, EHHADH, EID1, EIF5A2, ELFN1, ELL3, ELOVL2, EME2, EMILIN1, EMP3, EMX1, ENC1, ENO2, ENPEP, ENPP1, ENPP2, ENPP7, ENTPD5, EPB41L2, EPCAM, EPHA1, EPHA2, EPHX2, EPO, EPOP, ERICH4, ERMAP, ERN1, ERO1B, ERRFI1, ETNK2, ETNPPL, ETV4, EVA1B, FAAH, FABP1, FADS2, FAM111A, FAM13A, FAM156B, FAM171A2, FAM20A, FAM234B, FAM24B, FAM3B, FAM43A, FBLN1, FBLN5, FBXL16, FBXO6, FCGRT, FGD4, FGF11, FGFBP3, FHL3, FILIP1L, FMNL1, FN1, FNDC10, FOXC1, FOXO1, FRK, FRRS1, FRY, FST, FUT6, FUT8, FXYD3, FYN, FZD7, G6PD, GABRE, GALNT6, GAS2L3, GAS6, GAS7, GATA6, GBP2, GCHFR, GCKR, GDA, GDF7, GDPD3, GGT5, GIPC2, GK, GLIPR1, GLOD5, GLUD1, GLYCTK, GNMT, GPC1, GPD1, GPR3, GPSM1, GPT, GRAMD1A, GRB10, GREM1, GSTA1, GSTA2, GSTA4, H1-4, H2AC20, H2AC6, H2BC12, H2BC21, H4C12, H4C3, HAAO, HAGHL, HAL, HBA1, HDAC7, HEG1, HEPACAM, HEPN1, HES1, HEY1, HGFAC, HHAT, HIP1R, HIVEP2, HK1, HK2, HKDC1, HLA-B, HMGCS1, HOXC9, HOXD1, HRC, HRCT1, HSPA1A, HSPA1B, HSPA6, HSPB8, HSPBAP1, HTR1D, ICAM1, ICAM4, ICOSLG, IDNK, IDO1, IER3, IER5L, IFI6, IFITM1, IFITM2, IFNLR1, IGDCC3, IGF2, IGFBP1, IGFBP3, IGFBP4, IGFBP6, IGLON5, IGSF1, IHH, IL11, IL17RE, IL1R1, IL1R2, IL1RN, IMPA2, INHA, INHBB, INHBC, INPP1, IRF1, IRF2BPL, IRF5, IRX3, ISM1, ITGA1, ITGA2, ITIH4, ITPRIP, JAK3, JAM3, JUP, KANK4, KCNJ10, KCNK13, KCTD14, KCTD17, KIAA0040, KIF5A, KITLG, KLF10, KLF13, KLF7, KLHDC7B, KLHDC8B, KLHL13, KLK6, KNG1, KRT23, KYNU, LACC1, LACTBL1, LAD1, LAMA3, LAMB3, LBX2, LCN2, LDHA, LDHD, LDLRAD1, LEAP2, LHPP, LIMD2, LIME1, LIPA, LIPT2, LMTK1, LOX, LOXL3, LOXL4, LPAR6, LPCAT1, LPCAT2, LPIN2, LRATD2, LRP4, LRRC3, LY6D, LY6E, LYNX1, LYVE1, MAB21L4, MAF, MAGEH1, MAML2, MAOA, MAOB, MAP2K6, MAP7D2, MAPK12, MARVELD3, MASP1, MAT1A, MATN3, MB21D2, MCTP1, MEIS2, METRN, MFGE8, MFNG, MFSD6, MGST1, MGST3, MICAL2, MICOS10-NBL1, MISP, MLXIPL, MMAB, MMP14, MMP3, MMP7, MOGAT2, MOGAT3, MORN3, MPC1, MPP7, MPV17L, MRAS, MSLN, MSRA, MSRB3, MT1A, MT1B, MT1E, MT1F, MT1G, MT1M, MT1X, MTCL2, MTHFR, MTMR11, MTPN, MTTP, MUC13, MUC20, MUC3A, MX1, MYEOV, MYO15B, MYO1A, MYO5C, NCF2, NCOA3, NDE1, NDRG1, NEK3, NES, NFATC2, NFE2, NGFR, NKX2-5, NLGN2, NLRC5, NMRAL1, NOS2, NPAS1, NPDC1, NPNT, NRARP, NRP1, NRP2, NUAK1, NUDT14, NUDT8, NUPR1, NYNRIN, ODAM, OIT3, OLFML1, ONECUT1, ONECUT2, ORAI2, OSBP2, OSMR, OVOL2, P2RY6, P3H3, P4HA1, P4HA2, PAEP, PAH, PAK1, PALM, PALM3, PALMD, PBLD, PCSK9, PCYT1B, PDE4C, PDE4D, PDE9A, PDGFRB, PDGFRL, PDIA2, PDLIM3, PDLIM4, PDLIM7, PDPR, PDZD7, PECR, PEG10, PEPD, PFKFB1, PFKFB3, PFKFB4, PGAP3, PGF, PGK1, PGLYRP2, PHC1, PHF21A, PHLDB1, PIAS3, PIK3AP1, PIM1, PIP4P2, PKLR, PLA2G12B, PLA2G2A, PLA2G4B, PLAU, PLCB1, PLCH2, PLD1, PLEKHG2, PLEKHG5, PLEKHG6, PLEKHO1, PLG, PLIN2, PLOD2, PLPPR1, PLPPR2, PLSCR4, PLXNA2, PLXNC1, PLXND1, PMVK, PNCK, PNLIPRP2, PNPLA6, POFUT4, POLR3G, PORCN, PPL, PPP1R18, PPP1R1C, PPP2R2C, PRAF2, PRAP1, PRF1, PRIMA1, PRKAR1A, PROM1, PRR15L, PRR36, PRTG, PTGDR2, PTGFRN, PTGR1, PTK2B, PTMS, PTPDC1, PTPRN2, PTTG1, PYCARD, QPCT, RAB31, RAB3B, RAB3IL1, RAB40B, RAB42, RALGPS1, RAMP1, RASD1, RASSF5, RBBP8NL, RBM47, RBP2, RBP5, RBP7, RBPMS2, RCN3, RCOR2, REEP6, RELB, RELL2, RENBP, RESF1, RFLNB, RGL3, RGN, RGS10, RHBDD1, RHBG, RHOBTB1, RND1, RNF144A, RNF24, RORC, RPL36A-HNRNPH2, RRAD, RRAGD, RTN4RL2, RUNX3, S100A1, S100A10, S100A14, S100A3, S100A4, SALL2, SCAMP2, SCGN, SCN1B, SCNN1D, SDC3, SDC4, SDCBP2, SDK1, SDSL, SEC14L2, SEC16B, SEL1L3, SELENBP1, SEMA6A, SEMA6C, SERF1A, SERPINA11, SERPINA3, SERPINB8, SERPINC1, SERPINE1, SERPING1, SERPINH1, SETBP1, SFRP4, SFXN3, SGK1, SGMS2, SH2D3A, SH3BGRL2, SH3TC1, SHBG, SHC1, SHC2, SHH, SHISA4, SIAE, SIPA1, SIRPA, SLC16A13, SLC16A6, SLC17A2, SLC19A3, SLC1A4, SLC22A3, SLC22A7, SLC23A1, SLC25A12, SLC25A20, SLC25A29, SLC25A45, SLC25A47, SLC26A1, SLC27A3, SLC27A5, SLC28A1, SLC2A1, SLC2A3, SLC34A3, SLC35G2, SLC37A2, SLC38A2, SLC38A3, SLC38A4, SLC39A10, SLC39A5, SLC40A1, SLC41A1, SLC41A2, SLC44A2, SLC44A3, SLC44A4, SLC46A1, SLC4A11, SLC5A11, SLC5A3, SLC5A9, SLC66A3, SLC6A14, SLC7A2, SLC7A6, SLC7A9, SLCO2B1, SLCO4C1, SMARCA2, SMCO4, SMIM14, SMIM24, SMIM3, SMPDL3B, SMTNL2, SNORC, SOCS3, SORCS2, SORD, SOWAHB, SOX6, SPAG4, SPARC, SPATA25, SPHK2, SPINK1, SPINT1, SPON2, SPRY1, SPRY4, SPSB1, SPTLC3, SRARP, SSC4D, SSTR5, ST3GAL1, ST3GAL5, ST6GALNAC6, STAMBPL1, STEAP3, STING1, STK26, STMN3, STOX1, SULF2, SULT1A3, SULT1A4, SULT1E1, SUSD2, SUSD3, SV2A, SYDE1, SYNC, SYNE1, SYNE2, SYNPO, TACC1, TAGLN, TAMALIN, TAOK3, TBC1D2, TBC1D24, TBKBP1, TBX10, TBX2, TCEAL9, TCF7, TCF7L1, TCIM, TCP11L2, TEAD2, TEX19, TFF3, TGFB1, TGFB1I1, TGFBR3, TGM2, THBS1, THRB, TIAM2, TIE1, TIGD3, TIMP1, TJP3, TKFC, TLDC2, TLE4, TM6SF2, TMC4, TMCC1, TMCO4, TMED6, TMEFF1, TMEM117, TMEM132A, TMEM139, TMEM14A, TMEM150B, TMEM191B, TMEM252, TMEM278, TMEM45A, TMEM59L, TMPRSS2, TMT1A, TMT1B, TNFSF10, TNFSF14, TNNI2, TNS1, TPMT, TPST1, TRIB1, TRIM10, TRIM36, TRIM50, TRO, TRPV1, TRPV4, TSACC, TSKU, TSPAN1, TSPAN7, TTC39A, TTC39B, TTC39C, TTPA, TTR, TTYH1, TUB, TUBA4A, TUBB1, TUBB6, UBE2E2, UGT1A1, UGT1A3, UGT2A3, UGT2B10, UGT2B11, UGT2B4, UNC13D, UNC5CL, UNC93A, UPK3A, UROC1, UTRN, VAMP8, VCAN, VGF, VMAC, VPS37D, VSIG2, VTN, WDR54, WFIKKN1, WFS1, WIPI1, WNK4, WNT11, WTIP, XPNPEP2, ZBTB46, ZC3H10, ZC3H12D, ZDHHC14, ZDHHC23, ZG16B, ZNF114, ZNF117, ZNF165, ZNF329, ZNF385A, ZNF438, ZNF513, ZNF517, ZNF670, ZNF792, ZNF853, ZSWIM3
Column: thnov10p10957s2.xlsx-Table_S6A-Unnamed_10
Caption: Supplementary table S5, S6  Click here for additional data file

Paper: PMC7532671
